Paper: PMC3826523
Source: Rummagene, which extracts columns of genes from supplementary tables. Genes are given as human symbols even where the study used another organism, and not in the table's order.

Column: 1471-2148-13-238-S5.xlsx-Human-Human_chr_1
Caption: the human, chicken, zebrafish and three-spined stickleback chromosome regions is shown in Additional file **5**  Additional file 5Tables of conserved synteny between the identified chromosome blocks in the human, chicken, spotted gar, zebrafish and three-spined stickleback genomes. Each table is included as a separate tab in the workbook  Click here for file
Genes (24): AVPR1B, CNTN2, NFASC, PHTF1, CDK18, LRRN2, RSBN1, PLXNA2, SYPL2, CAMK1G, GNAI3, KDM5B, PPM1J, IKBKE, GNAT2, PTPN22, RBM15, MAGI3, CACNA1S, KLHDC8A, SRGAP2, TIMM17A, ATP2B4, CELSR2

Column: 1471-2148-13-238-S5.xlsx-Human-Human_chr_3
Genes (36): LRRN1, TWF2, PPM1M, ATP2B2, CACNA2D2, OXTR, ERC2, RBM15B, SEMA3B, PLXNA1, GNAI2, MAGI1, FLNB, PRICKLE2, CNTN6, COPG1, GXYLT2, GNAT1, USP19, CHL1, CNTN4, CACNA1D, SRGAP3, RHO, KLHDC8B, SYNPR, CNTN3, CELSR3, CAMK1, SEMA3F, MST1, USP4, SEMA3G, CACNA2D3, UBA7, IQSEC1

Column: 1471-2148-13-238-S5.xlsx-Human-Human_chr_7
Genes (19): SEMA3D, PHTF2, LRRN3, OPN1SW, SYPL1, GNAT3, PTPN12, MAGI2, SEMA3E, GNAI1, SEMA3C, NRCAM, PLXNA4, HGF, CACNA2D1, RSBN1L, SEMA3A, FLNC, COPG2

Column: 1471-2148-13-238-S5.xlsx-Human-Human_chr_12
Genes (18): CNTN1, AVPR1A, TWF1, PPM1H, B4GALNT1, CACNA2D4, IQSEC3, WNK1, PRICKLE1, GXYLT1, KDM5A, USP15, CACNA1C, TBK1, SRGAP1, CDK17, ATP2B1, ERC1

Column: 1471-2148-13-238-S5.xlsx-Human-Human_X
Genes (19): CDK16, FLNA, PRICKLE3, WNK3, UBA1, ATP2B3, ARHGAP4, CACNA1F, USP11, PLXNA3, TIMM17B, L1CAM, KDM5C, SYP, OPN1LW, OPN1MW2, OPN1MW, IQSEC2, PNCK

Column: 1471-2148-13-238-S5.xlsx-Human-Human_other
Genes (10): PTPN18, KDM5D, WNK4, B4GALNT2, CELSR1, PRICKLE4, PLG, WNK2, CAMK1D, CNTN5

Column: 1471-2148-13-238-S5.xlsx-Chicken-Chicken_chr_26
Genes (19): SRGAP2, KLHDC8A, CACNA1S, TIMM17A, KDM5B, RSBN1, PTPN22, NFASC, LRRN2, PHTF1, CDK18, PLXNA2, IKBKE, ATP2B4, MAGI3, PPM1J, CAMK1G, CNTN2, AVPR1B

Column: 1471-2148-13-238-S5.xlsx-Chicken-Chicken_chr_12
Genes (32): MST1, PRICKLE2, CACNA2D3, MAGI1, CELSR3, TWF2, GNAI2, USP19, CHL1, ATP2B2, PLXNA1, SYNPR, FLNB, LRRN1, WNK2, OXTR, USP4, CAMK1, ERC2, SEMA3G, UBA7, RBM15B, SRGAP3, CNTN6, GXYLT2, IQSEC1, KLHDC8B, CACNA1D, CNTN3, CNTN4, COPG1, PPM1M

Column: 1471-2148-13-238-S5.xlsx-Chicken-Chcken_chr_1
Genes (37): GNAT3, CNTN5, USP15, TWF1, AVPR1A, CELSR1, HGF, LRRN3, CACNA2D1, SEMA3E, CDK17, SEMA3C, IQSEC3, COPG2, ATP2B1, SRGAP1, SEMA3A, PLXNA4, RSBN1L, SYPL1, SEMA3D, PPM1H, PHTF2, WNK1, GNAI1, ERC1, CNTN1, KDM5A, CACNA2D4, TBK1, CACNA1C, PTPN12, NRCAM, GXYLT1, CAMK1D, PRICKLE1, MAGI2

Column: 1471-2148-13-238-S5.xlsx-Chicken-Chicken_other
Genes (9): EFHD1, SEMA3B, GNAI3, PLG, SEMA3F, GNAT1, GNAT2, WNK4, CELSR2

Column: 1471-2148-13-238-S5.xlsx-Spotted_gar-Unnamed_2
Genes (15): KLHDC8A, KDM5B, CAMK1G, GNAI3, PLXNA4, CNTN5, CNTN2, TIMM17A, LRRN2, CDK18, RSBN1, NFASC, RBM15, RHAG, CACNA1S

Column: 1471-2148-13-238-S5.xlsx-Spotted_gar-Unnamed_5
Genes (23): KLHDC8B, CACNA2D2, MST1, SEMA3G, CACNA2D3, GNAT1, GXYLT2, IQSEC1, SYNPR, CNTN6, SRGAP3, LRRN1, SEMA3F, CNTN4, ATP2B2, RBM15B, OXTR, PLXNA1, MAGI1, PRICKLE2, GNAI2, SEMA3B, CAMK1

Column: 1471-2148-13-238-S5.xlsx-Spotted_gar-Unnamed_8
Genes (25): ERC1, USP15, COPG1, SEMA3D, MAGI2, PLXNA4, PPM1H, PTPN12, CELSR1, LRRN3, CACNA2D1, KDM5A, SEMA3C, SEMA3E, TBK1, CAMK1D, GNAI1, CACNA2D4, CACNA1C, ATP2B1, CDK17, SRGAP1, SEMA3A, PHTF2, FLNC

Column: 1471-2148-13-238-S5.xlsx-Spotted_gar-Unnamed_11
Genes (6): PLG, TIMM17B, SYP, ATP2B3, UBA1, EFHD1

Column: 1471-2148-13-238-S5.xlsx-Spotted_gar-Unnamed_14
Genes (6): TWF1, NRCAM, CNTN1, PRICKLE1, B4GALNT1, GXYLT1

Column: 1471-2148-13-238-S5.xlsx-Zebrafish-Zebrafish_chr_8
Genes (22): ERC2, PLXNA3, SEMA3G, CACNA2D3, ATP2B3, USP11, KDM5B, KDM5C, GNAT2, SEMA3B, CDK16, IQSEC2, MAGI1, PRICKLE3, PNCK, PRICKLE2, GNAI3, TIMM17B, SYP, PTPN18, RBM15, CELSR3

Column: 1471-2148-13-238-S5.xlsx-Zebrafish-Zebrafish_chr_23
Genes (17): NFASC, CAMK1G, ATP2B3, KLHDC8B, IQSEC1, UBA1, CNTN4, USP19, PTPN22, WNK3, PLXNA1, MAGI3, CNTN3, L1CAM, PLXNA2, FLNA, B4GALNT1

Column: 1471-2148-13-238-S5.xlsx-Zebrafish-Zebrafish_chr_11
Genes (21): TWF2, CDK18, PRICKLE2, CAMK1, SYNPR, CNTN2, KLHDC8A, CACNA2D3, ATP2B2, KDM5B, LRRN2, GNAI2, ATP2B4, SRGAP2, TIMM17A, IQSEC1, NFASC, IKBKE, MAGI1, ERC2, SEMA3F

Column: 1471-2148-13-238-S5.xlsx-Zebrafish-Zebrafish_chr_6
Genes (19): TWF2, CAMK1, UBA7, PPM1J, MAGI3, SEMA3F, USP4, SYNPR, CNTN3, B4GALNT1, GXYLT2, PLXNA1, SRGAP3, CACNA2D2, GNAT1, CNTN4, LRRN1, GNAI2, MST1

Column: 1471-2148-13-238-S5.xlsx-Zebrafish-Zebrafish_chr_4
Genes (23): WNK1, COPG2, SRGAP1, MAGI2, TWF1, PLXNA4, GXYLT1, SEMA3A, ERC1, HGF, GNAI1, CNTN1, CACNA2D4, CELSR1, CAMK1D, SYPL1, FLNC, ATP2B1, NRCAM, IQSEC3, SEMA3C, CDK17, PRICKLE1

Column: 1471-2148-13-238-S5.xlsx-Zebrafish-Zebrafish_chr_25
Genes (17): MAGI2, PPM1H, ERC1, TWF1, GNAI1, CELSR1, PRICKLE1, CNTN1, CAMK1D, NRCAM, GXYLT1, B4GALNT2, WNK1, FLNC, CACNA2D4, ATP2B1, LRRN3

Column: 1471-2148-13-238-S5.xlsx-Zebrafish-Zebrafish_chr_18
Genes (8): CACNA2D1, SEMA3A, IQSEC3, SRGAP1, HGF, SEMA3E, CNTN5, SEMA3D

Column: 1471-2148-13-238-S5.xlsx-Zebrafish-Zebrafish_other
Genes (14): CELSR2, USP15, CACNA2D2, PLG, RBM15B, RSBN1, B4GALNT2, KDM5A, CAMK1G, WNK4, TBK1, PHTF2, LRRN3, WNK2

Column: 1471-2148-13-238-S5.xlsx-Stickleback-Stickleback_LG_XVII
Genes (26): TIMM17A, GNAI2, ATP2B4, PRICKLE2, NFASC, LRRN1, CNTN2, ATP2B2, PPM1J, SEMA3F, UBA7, MAGI3, KLHDC8A, FLNB, IQSEC1, EFHD1, GXYLT2, CAMK1G, PLXNA2, GNAT1, CDK18, PLXNA1, CNTN3, MAGI1, CNTN4, SYNPR

Column: 1471-2148-13-238-S5.xlsx-Stickleback-Stickleback_LG_XII
Genes (32): PRICKLE2, SEMA3G, KDM5C, KDM5B, SYP, PLXNA1, GNAI3, WNK3, ATP2B3, FLNA, SEMA3B, CNTN3, KLHDC8B, TIMM17B, CNTN4, PRICKLE3, CAMK1G, UBA1, CACNA2D3, PLXNA2, IQSEC2, ERC2, NFASC, RSBN1, USP19, MAGI1, B4GALNT1, L1CAM, GNAT2, CELSR3, MAGI3, RBM15

Column: 1471-2148-13-238-S5.xlsx-Stickleback-Stickleback_scaffold_27
Genes (17): IKBKE, TWF2, CACNA2D3, LRRN2, SRGAP2, ERC2, USP4, RBM15, CACNA2D2, KDM5B, MST1, B4GALNT1, GNAI2, SRGAP3, CAMK1, SYNPR, CELSR2

Column: 1471-2148-13-238-S5.xlsx-Stickleback-Stickleback_LG_IV
Genes (27): SEMA3C, KDM5A, ATP2B1, GNAI1, LRRN3, COPG2, HGF, ERC1, PHTF2, PRICKLE1, PTPN12, CACNA2D4, USP15, WNK1, CELSR1, CAMK1D, SEMA3A, SYPL1, IQSEC3, CDK17, CNTN1, CACNA1C, MAGI2, PPM1H, NRCAM, GXYLT1, PLXNA4

Column: 1471-2148-13-238-S5.xlsx-Stickleback-Stickleback_LG_XIX
Genes (21): WNK1, SEMA3E, CACNA2D1, SEMA3A, GNAI1, CNTN1, SEMA3D, RSBN1L, TWF1, SRGAP1, CDK17, IQSEC3, CAMK1D, PRICKLE1, CACNA2D4, ERC1, GXYLT1, PPM1H, HGF, ATP2B1, MAGI2

Column: 1471-2148-13-238-S5.xlsx-Stickleback-un
Genes (14): B4GALNT2, RBM15B, IQSEC1, WNK4, TBK1, CDK16, SYP, USP11, WNK2, PLXNA3, PLG, CNTN5, IQSEC2, SRGAP1

Column: 1471-2148-13-238-S3.xlsx-CNTN-Unnamed_2
Caption: databases made phylogenetic analyses unreliable, or because their topologies could not be resolved, leaving **3**  Additional file 3Tables including detailed information on the neighboring gene families. Includes database identifiers, location data and annotation notes for all analyzed sequences  Click here for file
Genes (5): CNTN2, CNTN4, CNTN3, CNTN6, CNTN5

Column: 1471-2148-13-238-S3.xlsx-SEMA3-Unnamed_2
Genes (7): SEMA3C, SEMA3A, SEMA3E, SEMA3D, SEMA3F, SEMA3G, SEMA3B
